Source: Rummagene, which extracts columns of genes from supplementary tables. Genes are given as human symbols even where the study used another organism, and not in the table's order.

Genes (88): ABL1 ACTB AKT1 APAF1 B2M BAD BAG1 BAG3 BAG4 BAK1 BAX BCL10 BCL2 BCL2A1 BCL2L1 BCL2L10 BCL2L11 BCL2L2 BCLAF1 BFAR BID BIK BIRC2 BIRC3 BIRC6 BNIP1 BNIP2 BNIP3 BNIP3L BRAF CARD6 CARD8 CASP1 CASP10 CASP14 CASP2 CASP3 CASP4 CASP5 CASP6 CASP7 CASP8 CASP9 CD27 CD40 CD40LG CD70 CFLAR CIDEA CIDEB CRADD DAPK1 DFFA FADD FAS FASLG GADD45A GAPDH HPRT1 HRK IGF1R LTA LTBR MCL1 NAIP NOD1 NOL3 PYCARD RIPK2 RPL13A TNF TNFRSF10A TNFRSF10B TNFRSF11B TNFRSF1A TNFRSF21 TNFRSF25 TNFRSF9 TNFSF10 TNFSF8 TP53 TP53BP2 TP73 TRADD TRAF2 TRAF3 TRAF4 XIAP
Column: 12864_2017_4139_MOESM11_ESM.xlsx-Apoptosis-1_Raw_Ct_values_obtained_from_RT²_Profiler_PCR_array_Qiagen_PAHS-012A_Apoptosis
Caption: analyses in several other CRC cell lines and/or animals bearing human CRC (Additional file **11**)  Raw quantitative-PCR data for each PCR array used in this study. Clinical data associated to CRC samples were indicated in the excel file. (XLSX 412 kb)

Genes (89): ACTB AKT1 ANGPT1 ANGPT2 APAF1 ATM B2M BAD BAX BCL2 BCL2L1 BRCA1 CASP8 CCNE1 CDC25A CDK2 CDK4 CDKN1A CDKN2A CFLAR CHEK2 COL18A1 CXCL8 E2F1 EPDR1 ERBB2 ETS2 FAS FGFR2 FOS GAPDH GZMA HPRT1 HTATIP2 IFNA1 IFNB1 IGF1 ITGA1 ITGA2 ITGA3 ITGA4 ITGAV ITGB1 ITGB3 ITGB5 JUN MAP2K1 MCAM MDM2 MET MMP1 MMP2 MMP9 MTA1 MTA2 MTSS1 MYC NFKB1 NFKBIA NME1 NME4 PDGFA PDGFB PIK3R1 PLAU PLAUR PNN RAF1 RB1 RPL13A S100A4 SERPINB5 SERPINE1 SNCG SYK TEK TERT TGFB1 TGFBR1 THBS1 TIMP1 TIMP3 TNF TNFRSF10B TNFRSF1A TNFRSF25 TP53 TWIST1 VEGFA
Column: 12864_2017_4139_MOESM11_ESM.xlsx-Cancer_Pathways-2_Raw_Ct_values_obtained_from_RT²_Profiler_PCR_array_Qiagen_PAHS-033A_Cancer_pathways

Genes (89): ABCA1 ABCG1 ACAA2 ACTB AKR1D1 ANGPTL3 ANKRA2 APOA1 APOA2 APOA4 APOB APOD APOE APOF APOL1 APOL2 APOL5 B2M CDH13 CEL CELA3A CELA3B CETP CNBP COLEC12 CXCL16 CYB5R3 CYP11A1 CYP39A1 CYP46A1 CYP51A1 CYP7A1 CYP7B1 DHCR24 DHCR7 FDFT1 FDPS GAPDH HDLBP HMGCR HMGCS1 HMGCS2 HPRT1 IDI1 IDI2 IL4 INSIG1 INSIG2 LCAT LDLR LDLRAP1 LEP LIPE LRP10 LRP12 LRP1B LRP6 LRPAP1 MBTPS1 MVD MVK NPC1L1 NR0B2 NR1H4 NSDHL OLR1 OSBPL1A OSBPL5 PCSK9 PMVK PPARD PRKAA1 PRKAA2 PRKAG2 RPL13A SCAP SCARF1 SNX17 SOAT1 SORL1 SREBF1 SREBF2 STAB1 STAB2 STARD3 TM7SF2 TRERF1 VLDLR ZMYND15
Column: 12864_2017_4139_MOESM11_ESM.xlsx-Cholesterol-3_Raw_Ct_values_obtained_from_RT²_Profiler_PCR_array_Qiagen_PAHS-080Z_Lipoprotein_signaling_and_cholesterol_metabolism

Genes (87): ABCB1 ABCC1 ACTB ADH1B ADH1C ADH4 ADH5 ADH6 AHR ALAD ALDH1A1 ALOX12 ALOX15 ALOX5 APOE ARNT B2M BLVRA BLVRB CES2 CHST1 COMT CYB5R3 CYP11B2 CYP17A1 CYP19A1 CYP1A1 CYP2B6 CYP2C19 CYP2C8 CYP2C9 CYP2D6 CYP2E1 CYP2F1 CYP2J2 CYP3A5 EPHX1 FAAH FBP1 GAD1 GAPDH GCKR GET3 GGT1 GPI GPX1 GPX2 GPX3 GPX4 GPX5 GSR GSTA3 GSTA4 GSTM2 GSTM3 GSTM5 GSTP1 GSTT1 GSTZ1 HK2 HPRT1 HSD17B1 HSD17B2 HSD17B3 LPO MARCKS MGST1 MGST2 MGST3 MPO MT2A MT3 MTHFR NAT1 NAT2 NOS3 NQO1 PKLR PKM PON1 PON2 PON3 RPL13A SMARCAL1 SNN SRD5A1 SRD5A2
Column: 12864_2017_4139_MOESM11_ESM.xlsx-Drug_metabolism-4_Raw_Ct_values_obtained_from_RT²_Profiler_PCR_array_Qiagen_PAHS-002A_Drug_Metabolism

Genes (89): ACTB APC AXIN1 B2M BCL9 BTRC CCN4 CCND1 CCND2 CCND3 CSNK1A1 CSNK1D CSNK1G1 CSNK2A1 CTBP1 CTBP2 CTNNB1 CTNNBIP1 CXXC4 DAAM1 DIXDC1 DKK1 DVL1 DVL2 EP300 FBXW11 FBXW2 FBXW4 FGF4 FOSL1 FOXN1 FRAT1 FRZB FSHB FZD1 FZD2 FZD3 FZD4 FZD5 FZD6 FZD7 FZD8 GAPDH GSK3A GSK3B HPRT1 JUN KREMEN1 LEF1 LRP5 LRP6 MYC NHERF1 NKD1 NLK PITX2 PORCN PPP2CA PPP2R1A PYGO1 RHOU RPL13A SENP2 SFRP1 SFRP4 SOX17 TBXT TCF7 TCF7L1 TLE1 TLE2 TLE5 WIF1 WNT1 WNT10A WNT11 WNT16 WNT2 WNT2B WNT3 WNT3A WNT4 WNT5A WNT5B WNT6 WNT7A WNT7B WNT8A WNT9A
Column: 12864_2017_4139_MOESM11_ESM.xlsx-Wnt_pathway-5_Raw_Ct_values_obtained_from_RT²_Profiler_PCR_array_Qiagen_PAHS-043A_Wnt_Signaling_Pathway

Genes (14): BCL2 BCL2L1 CASP2 CASP5 CASP7 CD27 CD40LG FAS LTBR NAIP RIPK2 TNFRSF10B TNFRSF11B TP53
Column: 12864_2017_4139_MOESM3_ESM.docx-0-Gene_Symbol
Caption: were a few discrepancies between our studies and some other reported data (Additional file **3**)  Comparative differential expression data focused on genes identified on RT² Profiler™ PCR Array analysis and previously published data. Comparative expression data of selected genes deregulated in CRC as compared to NT in RT² Profiler™ PCR Array analysis, related to Apoptosis (2A, n=14), Cancer Pathway (2B, n= 33), Lipoprotein signaling and Cholesterol metabolism (2C, n=29), Drug metabolism (2D, n=23) and Wnt signaling pathway (2E, n=218). Differential expression data information was listed for each gene: i) from our study performed by PCR array technology in CRC (n=95) as compared to NT (n=19); ii) from our previous study performed with whole-genome microarray technology in CRC (n=25), CRA (n=55) and NT paired to CRA or CRC (n=27) [16]; iii) from microarray expression data of COADREAD cohort of TCGA consortium (153 colon and 69 rectal carcinomas as compared to 22 NT) ([17], gdac.broadinstitute.org) iv) from literature data by focusing on expression analysis obtained in CRC (RNA or protein level) and v) from other literature data obtained from genetic association, epigenetic and functional studies. Underlined gene names indicated that the genes were largely referenced in PubMed in association with colorectal cancer. (DOCX 299 kb)

Genes (33): BCL2 BCL2L1 BRCA1 CCNE1 CDC25A CDK2 CDK4 CFLAR CHEK2 CXCL8 E2F1 EPDR1 ETS2 FAS FGFR2 IGF1 ITGA2 ITGA4 ITGB3 MET MMP1 MYC NME1 NME4 PLAU SERPINB5 SERPINE1 SNCG TEK TIMP1 TNFRSF10B TP53 VEGFA
Column: 12864_2017_4139_MOESM3_ESM.docx-1-Gene_Symbol

Genes (29): APOL1 CEL CELA3A CNBP COLEC12 CXCL16 CYP11A1 CYP39A1 CYP51A1 DHCR24 DHCR7 FDFT1 FDPS HMGCS1 IDI1 INSIG1 INSIG2 LDLR MVK NR1H4 NSDHL OSBPL1A PCSK9 PRKAA2 SORL1 SREBF1 STAB1 STAB2 TM7SF2
Column: 12864_2017_4139_MOESM3_ESM.docx-2-Gene_Symbol

Genes (23): ABCC1 ADH1B ADH1C AHR ALOX15 COMT CYP2B6 CYP2C19 GPI GPX1 GPX2 GPX3 GPX4 GSR GSTM2 GSTM3 GSTM5 GSTP1 HSD17B2 NOS3 NQO1 PKM SRD5A1
Column: 12864_2017_4139_MOESM3_ESM.docx-3-Gene_Symbol

Genes (18): CCN4 CCND1 CTNNB1 FOSL1 FRZB FZD6 LEF1 MYC NKD1 RHOU SFRP1 TCF7 TCF7L1 WNT2 WNT2B WNT3 WNT5B WNT9A
Column: 12864_2017_4139_MOESM3_ESM.docx-4-Gene_Symbol

Genes (10): BCL2 CXCL8 CYP11A1 CYP51A1 DHCR7 HMGCS1 ITGA2 NME1 NOS3 VEGFA
Column: 12864_2017_Article_4139.nxml--Gene_Symbol
Caption: colon cancer cells, according to their network behavior: hub-bottleneck genes such as BCL2, ITGA2, NOS**3**  Changes in mRNA levels in human CRC cell lines treated by different chemotherapeutic drugs and/or by Lovastatin. After 24 h of treatment by different chemotherapeutic drugs (Oxaliplatin (10 μM), 5-Fluorouracile (10 μM), Camptothecin (0.1 μM) in combination or not with Lovastatin (5 μM), total RNA was extracted and submitted to reverse transcription. Real-time PCR for different genes was performed. Three independent experiments were analyzed. Fold-change was indicated when the p-value was significant Student’s-t test)CHECK2HT-29CYP51A1CYP11A1BCL2NME1ITGA2IL8NOS3DHCR7HMGCS1VEGFA

Paper: PMC5622428
